Paper: PMC6075785
Gene lists read by software from the paper's tables and supplementary files (Rummagene). Names were converted to human gene symbols, whatever the organism studied; row order is not kept.

Column: pcbi.1006266.s012.docx-0-Gene
Caption: and 50 of them were in the top 10% of genes in our prediction (**S2 Table**)  Top 10% BCR-ABL1- associated genes that are significantly up-regulated upon imatinib treatment.(DOCX)  Click here for additional data file
Genes (19): RNF146 IFT20 TNRC6B RIGI STAT2 ITPR2 ATRX KLHL3 JAK2 GAB1 BCL6 CUL4B CBLB TNKS2 ZBTB20 HNRNPA1 PTPRC OPTN IGBP1

Column: pcbi.1006266.s012.docx-0-Gene_1
Genes (20): TSC22D4 NUMB USP9X RPS11 ZBTB20 CREB1 BPTF NR2C2 CEP70 ANKRD28 ARHGAP35 ITPR2 SIRT2 CSNK2A2 NCOA1 WIPI2 SOS2 CSNK2A1 UBE2B ARHGEF7

Column: pcbi.1006266.s002.docx-0-Gene
Caption: target genes were manually collected from the literature and available public databases (detailed in **S2 Text**)  Supporting information for the BCR-ABL1 prediction.(DOCX)  Click here for additional data file
Genes (30): IRS1 HCK LRRK1 INPPL1 CRK DOK1 SHC1 NEDD9 JAK2 SRC PTPN6 NCK1 UBASH3B SOCS1 SOS2 CRKL BLK GAB2 CBL PTPN11 PIK3R1 DOK2 SOS1 RASA1 GRB2 SOCS3 GRB10 PIK3R2 ABI1 DOK3
